Source: Rummagene, which extracts columns of genes from supplementary tables. Genes are given as human symbols even where the study used another organism, and not in the table's order.

Genes (7): ADAMTS4, ADAMTS5, COL2A1, MMP13, MMP3, NOD2, SOX9
Column: 13075_2023_3230_MOESM6_ESM.docx-0-Gene
Caption: obtained using the RNAiso Plus reagent kit, and its concentration was determined by NanoDrop™ **2**  Additional file 6: Supplementary Table 2. Primers for real-time PCR

Paper: PMC10731717
